Paper: PMC5880267
Source: Rummagene, which extracts columns of genes from supplementary tables. Genes are given as human symbols even where the study used another organism, and not in the table's order.

Column: MCS002626Cha.nxml--Gene
Caption: showed evidence of C>T base changes consistent with deamination associated with natural aging processes (**Table 2**)  Variant tableBCORMECOMNOTCH1BAP1FGFR2ARID2JAK3KRASSMARCA2SMARCB1STAT3
Genes (11): ARID2, BAP1, BCOR, FGFR2, JAK3, KRAS, MECOM, NOTCH1, SMARCA2, SMARCB1, STAT3
